Gene lists read by software from the paper's tables and supplementary files (Rummagene). Names were converted to human gene symbols, whatever the organism studied; row order is not kept.

Genes (56): AACS, ACACA, ACACB, ACAT2, ACLY, ACSS2, ADIPOR2, AK7, ALDOC, CETN2, CYB5B, CYP51A1, DHCR24, DHCR7, EBP, ELOVL5, ELOVL6, FADS1, FADS2, FDFT1, FDPS, FLVCR1, HMGCR, HMGCS1, HSD17B7, IDI1, LSS, MMAB, MRPS27, MSMO1, MVD, MVK, NEK8, NPC1, NPC1L1, NSDHL, PCSK9, PGD, PI4K2A, PIP4P1, PNPLA3, PRXL2A, RAB5B, RDH11, SC5D, SNORC, SQLE, SREBF2, TDRKH, TIMM10B, TKT, TLCD1, TM7SF2, TMCO6, TMEM97, VPS37D
Column: mmc8.xlsx-COMPLETE_OVERLAP-Supplemental_Table_4_Overlap_of_Mouse_Liver_Cholesterol_Module_with_Human_Liver_Cholesterol_Module_in_STARNET_study

Paper: PMC10965479
